Paper: PMC9492672 (part 26 of 35)
Gene lists read by software from the paper's tables and supplementary files (Rummagene). Names were converted to human gene symbols, whatever the organism studied; row order is not kept.

Column: 41467_2022_33140_MOESM5_ESM.xlsx-322320_3_data_set_6842449_rh6lh-NEU_Knn_m9
Caption: segregation, we identified pathways that are differentially weighted in each microglia subtype using gene module**2**  Supplementary Data 2
Genes (638): AARS1, AARS2, ABHD8, ABRACL, ACOT13, ACTA1, ACTR10, ADNP, AHRR, AHSA1, AIMP1, AIMP2, AIP, AKAP17A, AKIP1, AKIRIN2, ALDH9A1, AMACR, ANKRD34C, ANKRD40, ANKRD46, ANKRD9, ANTKMT, AP1M1, AP3M2, APBB1, ARF5, ARHGAP35, ARHGDIA, ARHGEF9, ARMC5, ARPC3, ARPC5, ARPP19, ASB13, ASF1A, ASNSD1, ATAT1, ATF4, ATG101, ATG12, ATP5F1B, ATP5F1C, ATP5MC1, ATP5PB, ATP6V1B2, ATP6V1F, AURKAIP1, AVPI1, AZIN1, BAG1, BCAN, BEX3, BHLHE40, BLVRB, BNIP1, BOLA1, BOLA3, BRF2, BRPF3, BTBD3, BTBD8, BTF3, BUB3, BZW1, C12orf57, C12orf76, C1orf52, C2orf72, C8orf33, C8orf88, CAMK1, CAMK2A, CAMKK1, CAMLG, CAP2, CAPN1, CAPZA2, CAPZB, CARS1, CASTOR1, CBR1, CBX4, CBX6, CCDC106, CCDC107, CCDC124, CCDC25, CCDC32, CCDC51, CCDC59, CCDC9, CDC42EP5, CDK16, CDK5, CDK5RAP3, CDKN1B, CDKN2D, CEBPG, CEP15, CEP20, CERK, CFAP36, CHAC1, CHMP3, CHMP5, CHN1, CHST1, CIAO2B, CIB2, CIPC, CIRBP, CITED1, CKB, CLIP3, CLPP, CMPK2, CNRIP1, COASY, COMMD3, COMMD8, COMTD1, COPE, COPS6, COPS7A, COPS8, CORO1A, COX6A2, COX7A2L, CSK, CSNK1D, CSTF1, CTSD, CUEDC2, CWC15, CYB5B, CYFIP2, CYSTM1, DCUN1D5, DDX27, DDX3X, DDX5, DDX60L, DENND2D, DENND4B, DKC1, DKK1, DLG3, DMAC1, DMAC2L, DMAP1, DNAJB4, DNAJB6, DNAJC24, DNAJC7, DNPH1, DNTTIP1, DPCD, DPM3, DPYSL2, DRAP1, DSTN, DTD2, DUSP23, DUSP6, DYRK1B, EAPP, EBNA1BP2, ECSIT, EEF1A2, EEF1E1, EEF1G, EGR1, EGR2, EGR3, EIF2B2, EIF2B4, EIF2B5, EIF3B, EIF3G, EIF3K, EIF4G1, ELAVL1, ELOC, EMC4, EMC9, EML2, EMX1, EMX2, ENO2, ENTPD8, ERCC2, ERRFI1, ETV2, FABP3, FADD, FAHD1, FAM131A, FAM133A, FAM217B, FAM219A, FAM241B, FAM32A, FANCB, FBL, FBXL15, FBXO6, FBXW5, FEZ1, FHL1, FHL3, FKBP3, FKBPL, FLAD1, FLOT2, FNTA, FOXO4, FSCN1, GALE, GAP43, GATD1, GDAP1L1, GDI1, GDI2, GET4, GIPC1, GLI4, GMFG, GNAZ, GNB1, GOLGA2, GOLGA7, GOT1, GPD1L, GPR107, GRB2, GRHPR, GRK2, GTF2A2, H1-4, HAGHL, HAMP, HAPSTR1, HARS1, HBQ1, HDAC11, HEBP1, HECA, HIKESHI, HPRT1, HRAS, HRH3, HSD17B10, HSP90AA1, HSPA9, HTATSF1, ID2, IDH3B, IFT22, IK, IMP4, INO80E, IPO13, IPO5, IQCH, IRAK1, IRF7, KAT14, KCNA2, KHK, KIF9, KLC1, KLHL8, KPTN, KRT17, LAG3, LAMB4, LAMTOR3, LENG1, LGI4, LIMK1, LIN7B, LITAF, LLPH, LMO4, LRRC42, LRWD1, LSM5, LZTS1, LZTS2, LZTS3, MAGED1, MAGOHB, MAP1B, MAP2K1, MAP2K3, MAP7D1, MAP7D2, MARCKS, MATK, MCM7, MECP2, MED10, MED19, MED21, METTL26, MGST3, MPDU1, MPG, MPP1, MRPL10, MRPL22, MRPL37, MRPL42, MRPL44, MRPL51, MRPS10, MT3, MTCH1, MTIF3, MTMR14, MTPN, MYF6, MYG1, MYL12B, MYPOP, NAA10, NAA38, NAGK, NAP1L4, NAPA, NCDN, NDUFA13, NDUFA8, NDUFAF1, NDUFB2, NDUFB5, NDUFB7, NDUFB9, NDUFS2, NDUFS3, NDUFS8, NDUFV3, NECAB3, NEFH, NEFL, NEFM, NEK2, NENF, NFKBIB, NFKBIL1, NGEF, NIT1, NME1-NME2, NOP16, NR1H2, NR2C2AP, NRIP3, NRN1, NTAQ1, NUAK1, NUCKS1, NUDC, NUDT14, NUDT16, NUDT22, OAT, ODC1, OSER1, OTOS, OTUB1, PA2G4, PAF1, PAFAH1B2, PAM16, PATZ1, PAXX, PCIF1, PDCL, PDE12, PDHA1, PDP1, PDZD11, PES1, PFDN2, PFKP, PGP, PHAX, PHB1, PHF13, PHF24, PHYHIP, PIBF1, PIK3R1, PKIG, PKMYT1, PLEKHJ1, PLK2, PNKD, PNMT, PNPO, POLD2, POLE4, POLR2G, POP4, PPA1, PPCS, PPIE, PPP1R9B, PPP2CB, PPP2R5D, PPP3CB, PPP6C, PRCC, PRELID1, PRKAB1, PRKACB, PRKAR1A, PRPF19, PRPF31, PSMA1, PSMA4, PSMB1, PSMB2, PSMB5, PSMB6, PSMC3, PSMD10, PSMD13, PSMD14, PSMD2, PSMD4, PSMD7, PSMD8, PSMF1, PSTPIP1, PTGES2, PTP4A1, PTP4A2, PXDNL, PYURF, QDPR, R3HCC1, RAB10, RAB15, RAB29, RAB2A, RAB39B, RAB5IF, RAB6A, RAD1, RALBP1, RASL11B, RBM15, RBM38, RBM39, RBPMS2, RESP18, RFX5, RGCC, RGS4, RND1, RNF11, RNF167, RNF208, RNF25, RNF44, ROMO1, RPL17, RPL27, RPL31, RPP40, RPS18, RRAGC, RSRC2, RTN2, RUNDC3A, RWDD2A, S100A16, SALL2, SAP18, SBDS, SCRT1, SDHD, SDR42E1, SEC61G, SELENBP1, SERTAD1, SETD6, SETD7, SF3B2, SF3B4, SFXN3, SHISA4, SHMT2, SKIC8, SLBP, SLC25A11, SLC25A22, SLC25A29, SLC25A3, SLC25A39, SLC27A5, SLC30A6, SLC41A1, SMS, SMU1, SNAP25, SNRNP35, SNRPD1, SNRPD3, SNX12, SNX2, SNX3, SPAG7, SPART, SPATA20, SRI, SRP14, SRSF6, ST6GALNAC6, STARD10, STIP1, STK36, STOML2, STRAP, STXBP1, SUCLA2, SUPT5H, SYCE1, SYCE1L, SYF2, SYNPO, TADA3, TAGLN3, TBC1D10A, TCEAL2, TCEAL5, TEX30, TGFBR3L, THAP7, THRA, THYN1, TKT, TMED3, TMEM109, TMEM115, TMEM160, TMEM214, TMEM219, TMEM42, TMEM98, TNIP1, TNNC1, TOMM34, TP53INP2, TRAPPC3, TRAPPC4, TRIB1, TRIB2, TRIM2, TRIM3, TSC22D3, TSEN34, TTC32, TTC9B, TUBA4A, TUBA8, TUBB, TUBB2A, TUBB4A, TUBB4B, TXN2, TYMP, UBA1, UBALD1, UBE2Q1, UBE2S, UBE2V1, UBQLN4, UBTF, UBXN1, UGP2, UNC119B, UQCRB, UQCRC1, USF2, USP11, USP19, USP39, USP5, UTP3, VAMP4, VDAC3, VMA22, VPS18, VPS25, VPS37D, VRK3, VSNL1, WASHC3, WBP11, WDR1, WDR45, WDR47, WDR55, WDR74, WDR82, XPNPEP1, YIF1A, YKT6, YPEL5, YTHDF1, YTHDF2, YWHAB, YWHAG, YWHAH, YWHAQ, ZBTB37, ZBTB47, ZBTB7A, ZC3H14, ZC3H15, ZCWPW1, ZFAND1, ZFAND5, ZMIZ2, ZMYND19, ZNF32, ZNF358, ZNF385A, ZNF397, ZNF408, ZNF503, ZNF687, ZNF771, ZNHIT1, ZNHIT2

Column: 41467_2022_33140_MOESM5_ESM.xlsx-322320_3_data_set_6842449_rh6lh-NEU_Knn_m10
Caption: segregation, we identified pathways that are differentially weighted in each microglia subtype using gene module**2**  Supplementary Data 2
Genes (652): ABCA6, ABCD1, ABCG8, ABHD1, ABRA, ACACA, ADAM11, ADAM18, ADAR, ADAT1, ADCY10, ADGRA2, ADORA1, AGBL2, AGMAT, AIDA, AIRE, AK8, AKT2, ALDH4A1, ALDH8A1, ALG12, ALKBH8, ALOXE3, ANKEF1, ANKH, ANKRD23, ANKRD24, ANO10, ANP32A, APBB2, AQP8, ARHGAP22, ARHGAP45, ARHGEF5, ARID5A, ARMC2, ARMH1, ARSB, ARSG, ASIP, ASMT, ASMTL, ASPM, ATF7IP2, ATPSCKMT, ATXN10, AXIN1, B9D2, BAAT, BAHCC1, BCAR1, BCAS4, BCL2L12, BCL7C, BCO2, BOK, BRIP1, BSDC1, BTBD16, BTN2A2, C11orf24, C11orf97, C12orf42, C14orf93, C19orf18, C21orf58, C2orf68, C5AR1, C5orf47, C9orf72, CALCB, CAMSAP3, CARD9, CARF, CASP3, CASP6, CATSPER2, CATSPERD, CATSPERG, CBX2, CCDC12, CCDC138, CCDC148, CCDC157, CCDC181, CCDC200, CCDC30, CCDC57, CCL24, CCT6B, CD109, CD164L2, CD27, CDAN1, CDC45, CDK3, CDK7, CDKL3, CEBPZOS, CENPI, CEP295, CEP89, CERS4, CERS5, CFAP141, CFAP20, CFAP210, CFAP251, CFAP263, CFAP300, CFAP44, CFAP54, CFAP58, CFAP61, CFAP69, CFAP70, CFAP77, CILP, CILP2, CIMIP6, CKAP2L, CLDN15, CLEC17A, CLTB, CLXN, CMBL, CNOT11, CNTN2, COLEC11, CPSF4, CRTC1, CRYL1, CST7, CSTF3, CSTPP1, CTSK, CTSS, CYP20A1, CYP4X1, CYS1, DAW1, DBF4B, DBT, DCAF4, DCDC2C, DCPS, DDX11, DDX49, DEF6, DERA, DHDDS, DHDH, DHRS7B, DHRSX, DHX37, DLEC1, DMKN, DMPK, DNAAF1, DNAAF4, DNAH1, DNAH7, DNAI4, DNAL1, DNALI1, DNASE1L1, DNM2, DRC5, DRD4, DSC2, DUS2, DUSP19, DUSP26, DYNAP, DYNLT5, DYTN, EBI3, EBPL, ECHDC3, EDRF1, EEIG1, EFCAB10, EFCAB12, EFCAB5, EFCAB6, EFHC2, EFNA4, EIF3D, EIF4ENIF1, ELAC1, ENTREP2, ERCC6L2, ERI3, ERICH1, ERMAP, ERMARD, ESYT1, ETNK2, EXD3, FAM227A, FANCD2, FANCI, FANCM, FANK1, FAS, FASN, FBXO15, FBXO16, FBXO2, FCHO1, FGD1, FGGY, FHIT, FKBP1B, FLT3LG, FOSL1, FOXJ2, FOXR1, FXN, GALK2, GAMT, GARIN1A, GATAD1, GCAT, GCM2, GCSAM, GEN1, GIT2, GLT8D2, GLYAT, GLYATL2, GNA11, GNAI3, GOLM1, GON4L, GPATCH2, GRB7, GRK6, GRK7, GSG1, GSTM2, GSTO2, GTF2F2, GTF3C5, GTPBP10, GTPBP6, GUCD1, GZMB, HAAO, HAPLN3, HARBI1, HAS1, HCLS1, HELLS, HHIPL1, HHLA1, HK3, HLCS, HMMR, HORMAD1, HSD3B7, HSF1, HSF2BP, HYKK, IBA57, IDNK, IDO1, IFI35, IFT122, IFT140, IFT38, IFT54, IFT56, IGSF5, IKBKB, IL13RA2, IL27RA, IMPG2, INTS13, IQSEC2, IRAK1BP1, IRF1, ITFG2, ITGB3BP, ITPK1, JPH3, KANSL1L, KASH5, KATNAL2, KCNQ2, KCTD18, KEL, KIAA0319L, KIAA1614, KIF15, KIF26A, KIF27, KLF11, KLHDC4, KLHL21, KLKB1, L3MBTL1, LHPP, LIN28B, LMBR1L, LMTK1, LRGUK, LRIT3, LRP1, LRRC43, LRRC56, LRRC69, LRRIQ1, LRRIQ4, LSM12, MACROH2A2, MAP1S, MAP2K7, MAPKBP1, MAPT, MARVELD2, MBOAT1, MCF2, MCPH1, MDC1, MDH1B, MEI4, MEIKIN, METTL15, METTL6, MFSD12, MFSD2B, MGME1, MINDY4, MIS18BP1, MLLT6, MLXIP, MMP13, MOK, MSH4, MSS51, MTHFD2L, MYBPC2, MYCBPAP, MYO1A, MYOM2, N4BP2L1, N4BP2L2, NAALADL2, NABP1, NABP2, NANS, NARF, NCKIPSD, NCLN, NDRG4, NDST1, NEDD1, NEIL2, NEK10, NEU3, NEURL2, NFIX, NIPAL4, NME5, NOL8, NOX3, NRIP2, NSMCE1, NSUN3, NTAN1, NTPCR, NUP37, NUP93, NXPE2, ODAD4, ODF2L, OGDH, OPA3, ORAI2, OSCP1, OTOR, P2RX2, P3H4, PACRG, PACSIN3, PAFAH2, PAH, PALM, PANK2, PAOX, PARVB, PDCD11, PECR, PEMT, PEX7, PFKFB4, PGM3, PGPEP1, PHAF1, PINX1, PIP5KL1, PIWIL2, PKD2, PLAAT1, PLAAT2, PLBD2, PLD2, PLEC, PLEKHA4, PLEKHB2, PLOD1, PLPPR2, PM20D2, PNLDC1, PPIH, PPIL6, PPP1R10, PPP1R12C, PPP1R13L, PPP1R36, PPP1R37, PPP1R42, PPP1R7, PRCP, PRIMPOL, PRKAA1, PRMT7, PROCR, PROSER2, PRTFDC1, PTPN18, PTPRH, PTPRS, PTTG1, PUM3, RAB11FIP1, RAB11FIP4, RAB17, RAB32, RCN3, RCOR2, RDM1, RDX, REEP1, REST, RGS22, RHAG, RIOX2, RIPK1, RNASEL, RNF135, RNF17, RNF212, RNPEP, ROPN1L, RPL24, RRH, RRP1B, RSPH9, RTN4RL1, RUVBL2, SAAL1, SAMD15, SAPCD2, SAXO1, SAXO2, SCARA5, SCARB1, SCARF1, SCRN3, SCUBE2, SDHB, SEMA3B, SEMA4B, SGPP2, SH2B2, SH2B3, SH2D3C, SH3GL1, SH3YL1, SHE, SHISA5, SIL1, SIRT4, SLA2, SLC11A2, SLC13A3, SLC13A4, SLC16A6, SLC17A7, SLC22A15, SLC25A23, SLC25A41, SLC25A43, SLC26A1, SLC26A7, SLC26A8, SLC35D4, SLC36A4, SLC38A10, SLC43A2, SLC45A4, SLC7A9, SLC8A2, SLC9A1, SLX4IP, SMARCB1, SMARCC2, SMIM17, SMTNL2, SNRNP25, SPATA6, SPATA6L, SPDEF, SPDYC, SPEF2, SPINDOC, SPMIP6, SPTAN1, SPTSSA, SRD5A1, ST20-MTHFS, STAP2, STAT5B, STIL, STMN3, STPG1, STPG4, STS, STYXL1, SUFU, SUGCT, SULT6B1, SUMF1, SWI5, SYCP2L, SYNGR1, TAF6L, TAPBP, TAS2R39, TAS2R8, TBC1D32, TEAD2, TECPR1, TEKTIP1, TEP1, TERB2, TEX11, TEX264, TFAP4, TFEB, TFR2, TGDS, TGFBRAP1, TIPIN, TLE5, TMC2, TMC7, TMEM106A, TMEM120B, TMEM121, TMEM184B, TMEM232, TMEM233, TMEM265, TMEM37, TMEM91, TMOD4, TMPRSS5, TNFRSF11A, TNFSF13B, TNRC18, TOE1, TOP6BL, TPH1, TPK1, TRAPPC12, TRAPPC9, TRIM11, TRIM7, TRIOBP, TRPV1, TRPV4, TRPV6, TRUB2, TSGA10, TSR1, TTC23, TTC8, TTK, TUBAL3, TXNRD1, UBAP1L, UBXN11, UBXN8, UCK2, UFSP2, ULK4, UNC93B1, UPK1A, URM1, USP20, UTP23, VOPP1, VSIG1, VSTM5, VWA3A, VWA7, WARS2, WBP2NL, WDHD1, WDR25, WDR31, WDR35, WDR53, WDR62, WDSUB1, WFDC3, WNK3, WTIP, XYLB, YBX1, YIPF1, ZBTB1, ZBTB16, ZC3H7B, ZC4H2, ZFAT, ZFX, ZMAT1, ZNF101, ZNF133, ZNF174, ZNF195, ZNF200, ZNF300, ZNF43, ZNF442, ZNF454, ZNF471, ZNF487, ZNF532, ZNF585B, ZNF681, ZNF75A, ZNF792, ZNF805, ZNF821, ZSCAN10, ZSCAN2

Column: 41467_2022_33140_MOESM5_ESM.xlsx-322320_3_data_set_6842449_rh6lh-NEU_Knn_m11
Caption: segregation, we identified pathways that are differentially weighted in each microglia subtype using gene module**2**  Supplementary Data 2
Genes (613): ABCA1, ABCC2, ABCC6, ABCC8, ABCG1, ABHD3, ABI1, ABLIM1, ABLIM3, ACAA2, ACKR3, ACOX2, ACSS3, ACTR3, ACVR1, ACVR1C, ACVR2A, ADAM19, ADAM33, ADAMTS13, ADAMTS14, ADAMTS7, ADCY1, ADD3, ADGRD1, ADI1, AFAP1L2, AFF2, AFMID, AGK, AGTRAP, AHCYL2, AIG1, AJM1, AK4, AKNA, AKR7L, ALDH1L2, ALS2, AMZ1, ANK1, ANKDD1A, ANKRD18B, ANKRD29, ANKRD6, ANKUB1, ANP32B, AOAH, AOPEP, APBA1, APPL2, AQP3, ARHGAP15, ARHGAP42, ARHGDIB, ARHGEF37, ARHGEF40, ARHGEF6, ARL13B, ARMC6, ARRDC4, ART3, ASIC5, ATOH8, ATP11A, ATP1B2, ATP6V1B1, AVPR1B, BAIAP2L2, BANK1, BARHL1, BCHE, BCKDHB, BCL6, BID, BIRC5, C20orf96, C22orf31, C6orf132, CA10, CA14, CA4, CACNA1I, CADM3, CAMK1G, CAMK4, CAMKK2, CARMIL2, CASP9, CAT, CBFB, CBLB, CBLN3, CCDC122, CCDC149, CCDC85C, CCNJL, CD300A, CD300LF, CD36, CD8A, CDC25B, CDC42BPG, CDCA7, CDH15, CDK15, CDK18, CDSN, CDYL2, CECR2, CENPT, CERKL, CFAP157, CFAP418, CHD7, CHRNB4, CLCN1, CLEC2L, CLIP1, CLRN3, CLSPN, CMTM6, CMTM7, CNGA3, CNTN6, COL13A1, COL16A1, COL23A1, CORO2A, CORO2B, CRISPLD2, CRTAM, CTDSP1, CWH43, CYP39A1, DAB2, DBH, DENND11, DESI2, DIAPH3, DIP2B, DISP1, DISP2, DIXDC1, DNAH11, DNAH2, DNAH6, DNAH9, DOC2B, DOK7, DPF3, DPT, DRAXIN, DRC8, DUOX1, DUSP4, DUSP5, EEF2K, EFNB2, EFR3B, EHD1, EHD4, EIF4E3, ELP4, EMCN, EN2, ENGASE, ENOX2, ENPP7, ENTHD1, EPB41L4B, ERC1, ERFE, ERLIN1, ERP27, ETV1, EVC, FABP6, FAM13A, FAM149A, FAM162B, FAM3D, FANCC, FARP2, FAT2, FAXDC2, FBLN2, FBP1, FBXO21, FBXO25, FBXW8, FEZ2, FGF1, FGF20, FGFR1, FIBIN, FKBP5, FLT3, FNBP1, FOXN3, FRMD6, FYB2, GABRA6, GALM, GALNT15, GALNT7, GASK1A, GCNT1, GDNF, GGH, GJD4, GLCE, GLP2R, GMNN, GMPR, GMPS, GNAI2, GOT1L1, GPC4, GPD1, GPI, GPR155, GPR179, GPR39, GPR61, GPRC5C, GRHL3, GRIN2C, GRP, GSE1, GYS1, HAL, HAPLN2, HECTD4, HIF1A, HIP1, HK1, HLA-DQA1, HPCA, HPN, HSPA1L, HSPG2, ICA1, IFIT1, IGFBP3, IGFBP5, IL16, IL17RD, IL20RB, IL2RA, IL3RA, ILRUN, IMPA2, INHBA, IRF2, ITGA2, ITGA4, ITGB5, ITIH4, JAML, JPH1, JPH2, JRK, KCNIP4, KCNJ6, KCNK10, KCNK3, KCNK9, KCTD6, KHNYN, KIAA0319, KIAA0513, KIF18A, KIFBP, KIRREL2, KLF13, KLHL33, KLHL4, KREMEN1, KRT2, KRT33A, KSR1, LANCL2, LATS2, LCT, LDLRAP1, LGR5, LGR6, LIG1, LIMA1, LINC02210-CRHR1, LIPA, LLGL2, LONRF3, LOXL1, LRCH1, LRRC49, LRRC53, LRRC71, LRRC72, LRRC8D, LRRK1, LY86, LYN, MADD, MAEL, MAMDC2, MAML2, MAML3, MAN1C1, MAP3K4, MAP6, MAT1A, MBNL1, MCAM, MCU, MDGA1, MEGF11, MEGF6, MEIS1, MICAL2, MICU1, MID2, MMP24, MNMIP1, MOGAT1, MOV10L1, MPP4, MPZL3, MREG, MSRA, MTCL2, MTHFD1L, MTMR12, MTTP, MTUS1, MYBPH, MYLK4, MYO7A, MYRFL, MYT1, NALF2, NAT1, NBL1, NCAPG, NCK1, NCMAP, NDP, NFE2L3, NHERF1, NHSL1, NIBAN2, NIPAL3, NISCH, NKAIN1, NKD1, NMNAT2, NOB1, NOL9, NOPCHAP1, NOS2, NOTCH1, NPC1L1, NPR1, NRP1, NT5DC3, NT5E, NTF3, OIP5, OIT3, OSR1, OTOG, PABPC5, PAG1, PALMD, PARD3, PATJ, PAX6, PAXIP1, PCDHAC2, PCDHGA4, PCYT1B, PDE3B, PDGFD, PDK2, PHACTR3, PI15, PIP5K1B, PITPNM3, PKP2, PLA2G12B, PLA2G4F, PLA2G7, PLCB4, PLCD3, PLCE1, PLEKHG5, PLSCR1, PNO1, POLB, POLQ, POLR3G, PPFIA4, PPP1R1C, PPP1R3A, PRDM8, PRKAG3, PRKCE, PRUNE2, PRX, PTAR1, PTCHD1, PTPN21, PTPRZ1, PTRH1, PWWP2B, RAB37, RAB3IP, RAPGEF1, RARG, RBBP8, RBFOX1, RBFOX3, RBP1, REEP4, REEP6, RELL1, REXO5, RFC1, RGS14, RHPN2, RIGI, RMDN2, RNF122, RNF130, RNF39, RP1, RPS6KA1, RRAGD, RUNX1T1, SACK1E, SARDH, SCARA3, SCARF2, SCML2, SCN1B, SCN3B, SCNN1B, SDCCAG8, SEMA3D, SERPINA5, SERPINI2, SESN1, SFT2D2, SFXN5, SGO2, SH3BP5, SHF, SHISA6, SHROOM1, SHROOM2, SIDT1, SKI, SLC12A2, SLC16A9, SLC19A1, SLC22A31, SLC22A5, SLC23A3, SLC29A4, SLC35F4, SLC35F5, SLC41A2, SLC41A3, SLC43A3, SLC47A1, SLC4A2, SLC4A4, SLC4A5, SLC66A1, SLC7A11, SLC7A14, SLCO4A1, SLFN5, SMARCA1, SMPDL3A, SMPDL3B, SNAI2, SNCA, SNED1, SNRK, SNX30, SNX33, SOAT2, SOCS7, SPATC1, SPHKAP, SPIDR, SPINK5, SPINT2, SPPL2A, SPTB, SREBF1, SRGN, SRRM4, SSC4D, SSPN, ST3GAL2, ST3GAL4, STAB1, STAB2, STIM1, STK10, STON2, STRA8, SUSD6, SVEP1, SYNDIG1, SYNE1, SYT12, SYT9, TAPBPL, TBC1D8, TBKBP1, TBX19, TCTN3, TDRD6, TDRP, TEAD1, TEKTL1, TESK2, TEX48, TFAP2E, TGM3, THBS3, TIAM1, TK1, TLL1, TLNRD1, TMC5, TMCC2, TMEM171, TMEM178A, TMEM210, TMEM26, TMEM266, TMEM35B, TMEM51, TMEM63C, TMOD1, TNFRSF25, TNFRSF8, TNFSF18, TNIP2, TNNT2, TNPO1, TOB2, TRAK1, TRHR, TRIM21, TRIM62, TRIQK, TRMT9B, TRPM3, TRPM7, TSPAN18, TSPAN33, TSPAN9, TTC39A, TTC7A, TTC7B, TUT4, TXNIP, TYR, UBTD2, USH1C, USP3, UST, VAT1L, VPS26A, VPS45, VSTM1, VWA5A, VWCE, WASHC4, WDR49, WFIKKN1, WIPI1, WNK4, WNT11, WSCD1, WSCD2, WWC3, XKR5, XKR7, XPR1, XRCC2, YIPF7, ZBTB46, ZDHHC22, ZDHHC7, ZFPM2, ZIC2, ZIC4, ZIC5, ZMIZ1, ZNF189, ZNF215, ZNF219, ZNF415, ZNF436, ZNF618, ZNRF3

Column: 41467_2022_33140_MOESM5_ESM.xlsx-322320_3_data_set_6842449_rh6lh-NEU_Knn_m12
Caption: segregation, we identified pathways that are differentially weighted in each microglia subtype using gene module**2**  Supplementary Data 2
Genes (513): ABCB10, ABCB8, ABCD4, ABHD10, ABHD16A, ACOT6, ACTR1A, ADPRM, ADPRS, AFG2B, AKT1, AKTIP, ALAD, ALG1, ALKBH1, ALKBH4, ALYREF, AMT, ANKRD16, ANKRD39, ANO8, AP4M1, APTX, ARHGAP1, ARHGAP4, ARL1, ASB1, ATAD3A, ATXN2L, B3GAT3, BCDIN3D, BFSP1, BMS1, BRAT1, BRD1, BSG, BTN2A1, BUD23, C1orf115, C2CD4B, C2orf69, C2orf80, C5orf22, CA6, CADM4, CALCOCO1, CALHM2, CAND2, CAPN12, CARD19, CCDC117, CCDC183, CCDC24, CCDC28B, CCDC34, CCDC40, CCDC97, CCHCR1, CCNE1, CCNF, CCNG1, CCNH, CCNK, CCNQ, CD2BP2, CD320, CDIPT, CDK10, CDKN2B, CENPM, CENPO, CEP131, CEP164, CFAP100, CFAP119, CFAP43, CFAP68, CFAP97, CFDP1, CHIA, CHKB, CHLSN, CHMP4A, CHMP6, CHTF18, CHTOP, CIAO1, CIAO2A, CIAO3, CIBAR1, CLASRP, CLDND1, CLIC6, CNEP1R1, CNOT8, COMT, COQ10A, CPXM1, CRAT, CREBZF, CRLF3, CSAD, CSKMT, CTC1, CTNS, CTSF, DCAF15, DCTN5, DDX25, DDX47, DFFA, DMAC2, DNAJA3, DNAJC17, DNASE2, DNTTIP2, DPH1, DPH5, DPYSL4, DUSP12, DVL2, DYNLT2, EARS2, EBF4, EDC4, EFNA1, EHMT2, ELP6, ENTR1, ERAP1, ERG28, EXD1, EXOSC1, EXOSC5, EXOSC7, EXOSC8, FAAP24, FAM219B, FAM8A1, FARSA, FBF1, FBXO17, FBXO41, FBXO9, FBXW9, FCF1, FITM2, FN3K, FN3KRP, FOXRED1, FRRS1, FSD1, GALNS, GAS6, GCDH, GFRA3, GFUS, GGA1, GLYCTK, GMIP, GNB1L, GNPTG, GOLGA3, GON7, GPR108, GPS2, GSTK1, GTF2H4, GTF3C4, GUSB, HAUS2, HAUS5, HAUS7, HDAC10, HDHD5, HEXD, HIP1R, HMGCL, HMGN1, HOMEZ, HOOK2, HOPX, HSD11B1L, IDH2, IGSF23, ILF2, ILF3, ILK, ING4, INSIG2, IQCE, IVD, JAG2, JPH4, KAT5, KBTBD4, KCNN4, KCTD10, KCTD19, KDELR1, KIAA1191, KIF17, KIF3B, KIFC2, KIN, KLC2, KLC4, KLHDC2, LARP7, LEPROT, LETMD1, LHFPL5, LIN37, LINS1, LRR1, LRRC46, LSM14B, LSM8, LTAP1, LYAR, LYSMD1, LZTR1, MANF, MATCAP2, MCOLN1, MED11, MED22, METTL17, MIB2, MIF4GD, MKNK1, MKRN2, MLF2, MMAB, MMRN2, MON1A, MPHOSPH8, MROH6, MRPL16, MRPL2, MRPL45, MRPL49, MRPL50, MRPS11, MRPS15, MRTO4, MS4A15, MTDH, MTHFR, MTMR11, MYDGF, NAA60, NADK, NAE1, NAT9, NBR1, NCAPH2, NDFIP1, NDUFAF6, NECAP1, NECTIN4, NELFCD, NGB, NIP7, NKAP, NKAPD1, NKAPL, NLGN3, NOC2L, NOP2, NOP53, NPM2, NSMCE4A, NUCB1, NUDT13, NUDT17, NUP43, ODAD1, OSGEP, OTULIN, P4HA2, PDIA3, PEX10, PEX11B, PEX16, PEX26, PGAP3, PGAP6, PGS1, PHKG2, PHYKPL, PIEZO1, PKD1, PLA2G15, PLCG1, PLD3, PLGRKT, PLIN4, PLOD3, PMM1, PMPCA, PNISR, POFUT1, POGLUT3, POLDIP2, POLDIP3, POLG, POLR2C, POLR2H, POLR2M, POLR3H, POLR3K, PORCN, POU2AF3, PPIB, PPIL2, PPP1CA, PPP1R3E, PPP2R5B, PPP4C, PPT2, PRDX3, PRELID3A, PRMT9, PROSER3, PRR3, PSMA5, PSMG3, PTCRA, PTPMT1, PTPN23, PUS3, PVR, QSOX1, QTRT1, RAB11A, RAB26, RAB36, RAC1, RAD23A, RAD9A, RBCK1, RBM34, RCCD1, RDH11, REXO4, RFESD, RFK, RHBDD3, RHEBL1, RHOBTB2, RIOK1, RITA1, RMDN1, RNF149, RNF4, RNF41, RNFT1, RNPC3, RPS15A, RPS19BP1, RPS2, RPS6KL1, RPS7, RPUSD3, RRP36, RRP7A, RSAD1, RSBN1L, RTKN, RUSF1, RWDD4, SAPCD1, SCAMP2, SCAMP3, SCCPDH, SCNM1, SCRIB, SELENON, SELENOO, SFXN4, SH3GLB2, SHC1, SHFL, SHKBP1, SIGMAR1, SIRT3, SLC2A6, SLC38A7, SLC46A1, SLC5A2, SLC5A5, SMG5, SMIM20, SNX17, SNX21, SPCS3, SPOUT1, SPRED3, SRD5A3, SRM, SRSF10, SRSF5, SSH3, STAR, STAT2, STK40, STRADB, STX10, SUB1, SURF4, SURF6, SYNGR2, SYT3, TACO1, TAF8, TARS2, TBL2, TCF19, TCOF1, TCTA, TEDC2, TFE3, THAP9, THEM4, THG1L, THSD8, TIMM44, TLN1, TMED2, TMEM101, TMEM11, TMEM138, TMEM14A, TMEM167B, TMEM183A, TMEM223, TMEM234, TMEM240, TMEM53, TMEM69, TMEM80, TMEM94, TMUB2, TOR1B, TOR3A, TP53I3, TRAPPC6A, TRIM14, TRMT6, TSEN54, TSPAN10, TSPOAP1, TSPYL5, TTC31, TYSND1, TYW5, UBA3, UBA5, UBALD2, UBE3B, UBXN4, UCKL1, UPF3B, USE1, VAC14, VIPAS39, VKORC1, VMA12, VPS29, VPS72, VPS9D1, VWA5B2, WARS1, WAS, WDFY1, WDR5, WDR54, WDR73, WNT10A, ZDHHC24, ZDHHC3, ZDHHC8, ZKSCAN1, ZNF2, ZNF205, ZNF221, ZNF224, ZNF287, ZNF335, ZNF382, ZNF425, ZNF460, ZNF473, ZNF510, ZNF512B, ZNF563, ZNF564, ZNF568, ZNF570, ZNF584, ZNF615, ZNF620, ZNF700, ZNF76, ZNF764, ZNF783, ZNF790, ZNF8, ZSCAN18, ZSWIM7, ZSWIM8, ZUP1

Column: 41467_2022_33140_MOESM5_ESM.xlsx-322320_3_data_set_6842449_rh6lh-NEU_Knn_m13
Caption: segregation, we identified pathways that are differentially weighted in each microglia subtype using gene module**2**  Supplementary Data 2
Genes (527): ABCC10, ABCC5, ABHD5, ACAA1, ACADS, ACAP3, ACRBP, ACTL6B, ADAM15, ADAMTS12, ADCK5, AGAP2, AKR7A2, ALKBH6, AMH, AMPD2, AMZ2, ANAPC5, ANKS3, ANKZF1, AP3B2, AP4B1, APBB3, APEH, APOH, ARHGEF1, ARL16, ARRDC3, ARSA, ASIC3, ASPSCR1, ATG2A, ATP13A1, ATRIP, ATXN7L2, B4GALNT4, B4GALT4, B4GALT5, BAK1, BAZ2A, BCL2L15, BEGAIN, BICRA, BOP1, BRD8, BRSK1, BTN1A1, BYSL, C11orf91, C15orf61, C1orf174, C20orf204, C6orf136, CA9, CABLES2, CACNA1F, CACNB3, CAMSAP1, CARD8, CATSPERZ, CBX7, CC2D1A, CCDC120, CCDC121, CCDC167, CCNA2, CCNDBP1, CCNL2, CD276, CDC123, CDNF, CELF3, CELSR3, CENATAC, CERS2, CES2, CHURC1, CLDND2, CLK1, CLK2, CLK3, CMTM2, CNIH2, CNTNAP1, COA5, COG1, COLQ, COMMD9, CPSF1, CRTAP, CTTN, CUL7, CUL9, CYB5D1, D2HGDH, DALRD3, DAP, DBNDD2, DCAF11, DCAKD, DDX39B, DDX41, DDX51, DEF8, DELE1, DENR, DHX38, DIDO1, DIPK1B, DNAL4, DNASE1L2, DNPEP, DOK4, DQX1, DRC10, DUS3L, DVL3, DYNC2I2, DYNLRB2, E4F1, ECI1, ECM1, EIF1AX, EIF2D, ELK4, ELMOD3, ERAL1, ERCC1, ERCC3, ERLIN2, ESRRA, EXOC7, F7, FAAH, FAM162A, FAM171A2, FAM174A, FAM174B, FAM221B, FASTK, FBRSL1, FBXL16, FBXL6, FCSK, FDXACB1, FDXR, FIBP, FLNA, FMNL1, FOXA3, FPGT, FSAF1, FTSJ1, FUZ, FYRD1, GAA, GALK1, GAS2L1, GEMIN4, GFER, GIGYF1, GIT1, GMPPA, GNA15, GOLGA7B, GPANK1, GPS1, GSTM4, GSTZ1, GTF2F1, GTPBP3, HACL2, HAS3, HCCS, HDAC6, HDDC2, HDGFL2, HHIPL2, HID1, HIF1AN, HPS4, HSBP1L1, HSDL1, HSPBP1, HTR6, ICAM5, IDH1, IDUA, IER5L, IFFO1, IL17RC, ILKAP, INA, ING1, INHA, INO80C, INO80D, INTS11, IRF3, IRF9, ITPA, JAGN1, JUND, KAT8, KATNB1, KCNA3, KCNH3, KCTD2, KLHL22, KNDC1, KRI1, L3HYPDH, L3MBTL2, LAMTOR4, LAS1L, LDHC, LENG8, LPCAT4, LRFN4, LRRC20, LRRC41, LRRC47, LRRC75B, LSM6, LUC7L, LUZP1, MAD2L1BP, MAN2C1, MAPKAPK5, MAST1, MAX, MCM2, MCTS1, MED6, MED7, METTL1, METTL23, METTL25B, METTL3, MICAL1, MICALL2, MIIP, MKNK2, MKS1, MLYCD, MMP23B, MOB3A, MPND, MPV17, MRPL38, MRPL58, MRPS26, MSANTD1, MSL1, MSLN, MTA2, MTHFSD, MTX1, MUTYH, MVD, MVK, MYBBP1A, MYL6B, NAIF1, NAPRT, NCKAP5L, NDUFAF4, NDUFV1, NECAP2, NFKBID, NFYA, NLE1, NOL6, NOL7, NOP56, NOSIP, NOXO1, NPDC1, NRN1L, NSUN5, NTMT1, NUDT7, NYAP1, NYX, OBSL1, OGFR, OPLAH, OPTN, OSBPL7, OSGIN2, OXSM, P3H3, PAGR1, PAK4, PANX2, PARP6, PCBP4, PCGF2, PCID2, PCSK7, PCYT2, PDHB, PDLIM7, PET100, PGAM5, PHF7, PICK1, PIDD1, PIM2, PKNOX1, PLAA, PLCH2, PLK1, PNPLA6, POFUT4, POLD1, POLR1F, POLR1H, POPDC2, PPAN, PPM1F, PPM1N, PPOX, PPP1R35, PPRC1, PRADC1, PRDM12, PRMT6, PRPF4, PRR14, PRRC2A, PRRT3, PSD, PSMD3, PSMG1, PTP4A3, PUSL1, PYCR1, PYROXD2, QSOX2, RAB24, RAB9B, RABEPK, RABGGTA, RAD54L, RAPGEFL1, RBBP9, RBM10, RBM22, RBM24, RBM48, RBMX2, RELA, REXO2, RHOT2, RIN1, RING1, RINL, RIPOR1, RMND5B, RNF123, RNF185, RNF19B, RNF34, RPS19, RPS21, RPS27A, RPUSD2, RRP1, RUSC1, SAP25, SBF1, SBK1, SCRN2, SDHAF4, SERPINB1, SERTAD2, SF3B1, SFSWAP, SFTPC, SFXN2, SGSM3, SH2B1, SHD, SHISA7, SIDT2, SIGIRR, SIRAL1, SIRT6, SKA3, SKIC2, SLC17A9, SLC25A42, SLC27A3, SLC33A2, SLC35E2B, SLC43A1, SMG9, SMPD2, SMYD5, SNF8, SNRNP70, SOAT1, SPAG8, SPATA24, SPEG, SPG7, SPHK2, SPTY2D1, SRC, SRD5A2, SRP68, SRRD, SRRM2, SRSF11, SRSF7, SRSF9, SSBP4, ST6GALNAC4, STRC, STX3, SUGP2, SUMO3, SUPT7L, SURF2, SYMPK, SYTL1, TAF1C, TAF6, TARBP2, TARS3, TAS2R1, TBC1D17, TBL3, TCEA2, TCF25, TEPSIN, TESK1, TEX22, TEX26, THAP3, THOC5, THUMPD3, TIMCC, TIMM17B, TIMM8A, TKFC, TLCD3B, TMED4, TMEM107, TMEM161A, TMEM225B, TMEM63B, TNFAIP3, TNFRSF6B, TNK2, TOP3B, TPCN2, TRABD, TRAF2, TRIM46, TRIM8, TRIP13, TRIP6, TRMT2A, TRMU, TSNARE1, TTC1, TUBG2, TUBGCP2, TUBGCP6, TWF2, TXNL4B, UBE2O, UBOX5, UBXN6, UCK1, ULK1, ULK3, URB2, URGCP, UROD, USP35, USP7, VARS1, VARS2, VILL, VSIG8, WBP4, WDR12, WDR13, WDR24, WDR46, WNK2, WNT10B, WNT3A, YARS2, YJU2B, ZBTB48, ZC3H11A, ZCCHC10, ZFP1, ZFPL1, ZFYVE26, ZFYVE27, ZGLP1, ZMYM3, ZMYND10, ZNF155, ZNF18, ZNF225, ZNF263, ZNF276, ZNF362, ZNF414, ZNF517, ZNF549, ZNF554, ZNF606, ZNF668, ZNF746, ZNF775, ZPR1, ZSCAN1, ZSCAN29, ZSCAN31, ZXDC

Column: 41467_2022_33140_MOESM5_ESM.xlsx-322320_3_data_set_6842449_rh6lh-NEU_Knn_m14
Caption: segregation, we identified pathways that are differentially weighted in each microglia subtype using gene module**2**  Supplementary Data 2
Genes (507): ABCD2, ACAD11, ADAM17, ADK, ADPRH, AFF4, AGFG1, AKAP6, AKT3, ANK2, ANK3, ANKHD1, ANKIB1, ANKMY2, ANKRD17, AP3B1, APC, APLF, APPBP2, ARB2A, ARFGEF1, ARHGAP17, ARHGAP23, ARHGEF11, ARHGEF12, ARID1B, ARID4B, ASAP1, ASH1L, ASXL1, ASXL2, ATAD2B, ATG4C, ATOSA, ATP11B, ATP9B, ATRX, ATXN2, AUH, AUTS2, AVL9, AZI2, BCAS3, BCL11A, BDP1, BICD1, BICDL1, BIRC6, BRWD1, BTBD9, BTRC, BZW2, C2CD3, CAMSAP2, CCDC146, CCDC171, CCDC18, CCDC88A, CCDC91, CCNY, CCP110, CD2AP, CDC40, CDC42BPA, CDC42SE2, CDC73, CDIN1, CDK17, CDK19, CDKAL1, CEP152, CEP170, CEP290, CEP350, CEP85L, CERT1, CHAF1B, CHCHD3, CHD6, CHD9, CHKA, CHP1, CLASP1, CLASP2, CLVS2, CNTLN, CNTN1, COG5, COL28A1, COMMD1, COMMD10, COP1, COPG2, COX10, CPEB3, CPLANE1, CROT, CRPPA, CSPP1, CTPS2, CUL5, CWC27, CYB5R4, CYRIB, DCAF5, DCUN1D4, DDHD1, DDX10, DENND4A, DENND4C, DHX35, DIS3L2, DMXL1, DMXL2, DNAI3, DNAI7, DNAJC25, DNAJC27, DNAJC6, DNM3, DPH6, DROSHA, DSCAML1, DST, DYM, DYNC2LI1, DZIP3, ECD, ECHDC1, EIF4G3, ELF2, EPC1, EPM2A, EPS15, ERBIN, ERCC6, ERO1A, ESCO1, ETFA, EVA1C, EVI5, EXOC4, EXOC6, EXOC6B, FAF1, FAM117B, FAM135A, FAM169A, FAM171B, FAM185A, FAM53B, FAM78A, FANCL, FAXC, FBN1, FBXL17, FBXO10, FBXO11, FBXW11, FER, FGF12, FGFR1OP2, FNIP1, FNIP2, FOCAD, FOXJ3, FRY, FRYL, FTO, GALNT1, GALNT11, GIGYF2, GMDS, GNA12, GNAQ, GPATCH8, GPHN, GPR137C, GRIA2, GSK3B, GTF2I, H6PD, HADH, HEATR5A, HERC1, HIBADH, HIBCH, HMG20A, HOOK1, HSD17B12, ICA1L, IFT25, IFT80, INTS6, IPO11, IQUB, IRAK4, ITCH, JAK1, JAK2, JAKMIP2, JMJD1C, JMY, KANSL1, KAT6B, KATNAL1, KDM4C, KDM6A, KIAA1328, KIAA1958, KIF21A, KIF2A, KLHL24, KMT2C, KMT2E, LCLAT1, LDAH, LMBRD1, LMLN, LMNB1, LPGAT1, LRBA, LRCH3, LRP6, LRTM2, MACF1, MACO1, MANBA, MAP2, MAP2K4, MAP2K5, MAP3K2, MAP4K3, MAP4K5, MAP7, MAPK10, MAPK14, MAPK8, MAPKAP1, MBD5, MDN1, MEAK7, MED13, MED13L, MEGF9, MFF, MGAT4A, MICU2, MIPEP, MIPOL1, MKLN1, MLLT10, MMP11, MNAT1, MOB1B, MOB4, MON2, MORC3, MORF4L1, MPZL1, MRRF, MRTFA, MTMR3, MYCBP2, MYO6, MYO9A, MYSM1, NALCN, NBEA, NCAM1, NCOA1, NCOA2, NCOA6, NDUFAF2, NEK1, NFE2L2, NFYC, NHLRC2, NIM1K, NIPBL, NLN, NME7, NMRAL1, NNT, NOL4, NPC1, NPEPPS, NR2C2, NR6A1, NSD2, NSMCE2, OLA1, OSBP, OSBPL6, OSBPL9, PAK3, PAN3, PARP4, PCCA, PCGF5, PCNX1, PCNX2, PDK1, PDK3, PDZD8, PGAP1, PGM2, PHC1, PHF14, PHF21A, PHIP, PHLPP1, PIAS1, PICALM, PIGH, PIK3CB, PIP4K2A, PIP5K1A, PIR, PITPNB, PKIA, PLEKHH1, PLPPR4, POLD3, POU2F1, PPARGC1A, PPIL4, PPM1E, PPP2R2B, PPP3CA, PRDM5, PRIM2, PRSS41, PSEN1, PTBP2, PTK2, PXK, QTMAN, R3HCC1L, RAB1A, RAB3GAP2, RABGAP1, RABGAP1L, RAD51B, RAF1, RANBP9, RAPGEF2, RASA2, RASGRF1, RBKS, RBPJ, RCBTB1, RCL1, RCOR1, RCOR3, REPS1, RERE, REV3L, RHOT1, RICTOR, RNF13, RNF180, RNF2, RNF217, RNF24, RNGTT, RNLS, ROCK1, RPRD1A, RSF1, RSRC1, RTKN2, RUBCN, RUFY3, RUNDC3B, RYBP, SBF2, SCAF8, SCAPER, SCFD2, SCMH1, SEC22A, SECISBP2L, SENP6, SENP7, SERAC1, SERGEF, SETD2, SFR1, SGCE, SGPL1, SGTB, SH3GL3, SHLD1, SHQ1, SIN3A, SLAIN1, SLAIN2, SLC12A6, SLC16A7, SLC25A12, SLC25A13, SLC25A40, SLC35D1, SLC44A1, SLC4A10, SLK, SMC3, SMC4, SNAP91, SNX1, SOS1, SPAG6, SPAG9, SPEN, SPMIP2, SPPL3, SPTLC2, SRGAP3, SRP54, SRPK2, SS18, ST8SIA1, STAG1, STAMBPL1, STAT3, STAU2, STIM2, STRN3, STXBP3, SYBU, TAF3, TASP1, TBC1D12, TBC1D19, TBC1D5, TBC1D9, TBCEL, TBL1XR1, TCEANC2, TCF20, TDRD3, TET2, TFCP2, TMCC1, TMEM108, TMEM135, TNRC6A, TRIM33, TRIO, TRPC1, TSC22D1, TSTD2, TTBK2, TTC16, TTC3, TTLL5, TTLL7, TULP4, TXNDC16, UBE2E2, UBE2G1, UBE3D, UBR3, UBR5, UMAD1, UNC79, UNC80, USP31, USP34, USP37, USP45, USP47, USP54, UVRAG, VEGFD, VRK2, VTI1A, VWA8, WASF1, WDFY2, WDFY3, WDPCP, WDR20, WDR26, WDR7, WDR70, WNK1, XRCC4, XXYLT1, YAF2, YEATS4, YPEL2, ZC2HC1A, ZCCHC7, ZDHHC20, ZDHHC9, ZFAND3, ZFYVE16, ZHX3, ZMYM4, ZNF148, ZNF3, ZNF365, ZNF407, ZNF704, ZNRF2
